Paper: PMC12205336
Source: Rummagene, which extracts columns of genes from supplementary tables. Genes are given as human symbols even where the study used another organism, and not in the table's order.

Column: main.nxml-Table_1-Genes
Genes (10): NFKBIA IL2 PIK3AP1 CHUK RELA PIK3R1 IL6 PIK3CA AKT1 NFKB1

Column: main.nxml-Table_2-Target_protein
Genes (8): NFKBIA NFKB1 PIK3CA PIK3CD RELA CHUK PDPK1 AKT1

Column: main.nxml-Table_2-Target_protein_1
Genes (8): TLR4 NFKBIA PIK3R1 RELA PTEN PIK3CA NFKB1 RAC1
